Paper: PMC11667558
Gene lists read by software from the paper's tables and supplementary files (Rummagene). Names were converted to human gene symbols, whatever the organism studied; row order is not kept.

Column: ALZ-20-9014-s002.xlsx-Overview_variants_identified-Unnamed_7
Genes (13): ANXA11, C9orf72, CHCHD10, CHMP2B, FUS, GRN, HNRNPA2B1, MAPT, SOD1, TARDBP, TBK1, TUBA4A, VCP
